Paper: PMC10630670
Gene lists read by software from the paper's tables and supplementary files (Rummagene). Names were converted to human gene symbols, whatever the organism studied; row order is not kept.

Column: mmc5.xlsx-Supplementary_Table_3-Unnamed_4
Caption: Supplementary Table 3
Genes (22): PCSK6 B3GLCT CFI CFH APOE SLC16A8 TGFBR1 VEGFA GATA5 SPATA13 MMP9 CNN2 C3 COL4A3 RAD51B ABCA1 TRPM3 TNFRSF10A LIPC ARHGAP21 CIMIP1 CETP
